Gene lists read by software from the paper's tables and supplementary files (Rummagene). Names were converted to human gene symbols, whatever the organism studied; row order is not kept.

Genes (95): PYGL, TRPV4, S1PR3, EZH2, PRKCQ, ELANE, CYP19A1, CES1, PDE5A, STAT3, KDR, FKBP1A, HCRTR1, PTGER1, MGLL, CETP, CXCL8, PTPN22, ERBB2, CPB1, KCNA5, KCNN4, PKM, MAPK9, ABL1, NOS2, RORC, IDH1, EPHX2, TRPC6, TAAR1, MAP3K11, CASR, PLK1, PRKCD, CFTR, NOS3, ELOVL6, OXTR, AHR, KCNA3, BRD4, ALOX15, CTSK, PGR, TRPA1, KCNK9, PRCP, MAP3K10, PRKCG, PANK3, CCR1, MET, VCP, TNFRSF1A, SCN5A, CDC25B, GRM5, LIMK2, EPHX1, NOS1, SIRT2, FLT3, MAOA, HRH4, HSP90AA1, CDC25A, LIMK1, KCNK3, MAPK8, BRPF1, EGFR, MAP3K9, PREP, GRK2, PTGDR2, PPIA, F2R, NR3C1, PTPN1, ADORA1, ADORA3, CES2, CACNA1B, TRPC3, BAZ2B, SLC18A3, HCRTR2, MDM2, AR, ABCB1, CTSS, NTRK1, CACNA1C, GSK3B
Column: ao4c04456_si_002.xlsx-Table_S6-Unnamed_1

Genes (95): NR1H2, TBXA2R, CDC25B, PDE4D, JAK3, PRKCG, CES1, FPR2, NOS2, SIRT2, BRD4, HRH4, NR3C2, KDR, NR1H3, HSD17B1, CYP1A2, FKBP1A, PDE4B, HSD17B2, P2RY1, HSD17B3, RORC, CYP19A1, MDM4, QPCT, JAK2, EGFR, PRCP, PGR, EPHX2, KCNK9, ADORA1, INPPL1, F10, PRKCD, TRPV4, MDH2, CCR1, GSK3B, GRM5, CRHR1, ADORA3, CES2, MAOA, TRPA1, ERBB2, KCNK3, IDH1, AHR, PDE5A, CACNA1B, NOS1, CYP11B2, PDE4A, TRPC3, TAAR1, DRD4, PDE10A, PPIA, LIMK2, TRPC6, ABL1, CYP11B1, EPHX1, MAP3K8, ABCB1, NR1H4, CNR2, CDC25A, AR, CTSK, RBP4, NOS3, LIPE, NR3C1, ALOX15, OXTR, KCNA5, MAPK10, CACNA1C, SCN5A, MAPK8, PRKCQ, CMA1, KCNA3, CTSD, PREP, IDO1, MDM2, TLR9, TNFRSF1A, MAOB, S1PR3, PTGES
Column: ao4c04456_si_002.xlsx-Table_S7-Unnamed_1

Genes (97): IRAK4, CYP11B2, MAOB, MAPK8, RORC, S1PR3, FPR2, PGR, JAK2, HSD17B3, TAAR1, HSD11B2, MAPK10, CYP11B1, CASR, CHRM1, ESR1, F2R, GSK3B, CTSD, NR1H2, EGFR, TRPV4, CCR1, CES1, ADORA3, PTGDR2, PDE5A, PTGES, ERBB2, MAOA, GRM5, EPHX1, TNFRSF1A, MDM2, TRPC6, TRPA1, CTSS, PTK6, PRCP, EPHX2, NOS3, AR, BRD3, ESR2, CDC25B, AHR, OXTR, P2RY1, HSD17B1, BRD4, KCNK9, CACNA1C, PANK3, NR1H4, ALOX15, KCNA3, PRKCQ, TRIM24, TBXA2R, KCNA5, SCN5A, NOS1, BACE1, PRKCG, KDR, CDC25A, CES2, ABCB1, MDH2, TRPC3, PDE10A, ADORA1, CYP1A2, SIRT2, KCNK3, IDO1, FKBP1A, FLT3, CETP, PRKCD, TNKS2, NR3C1, CSNK1D, CTSK, NOS2, HRH4, CMA1, LIMK2, CACNA1B, PPIA, GRM2, GPBAR1, NR1H3, CRHR1, HSD17B2, LIPE
Column: ao4c04456_si_002.xlsx-Table_S8-Unnamed_1

Genes (96): ABCB1, KCNA5, AR, CCKAR, CACNA1C, NOS2, S1PR3, PTGES, TRPC3, TRPC6, GPBAR1, TBXA2R, CYP11B2, KCNK9, MAPK10, ERBB2, LIMK2, MAPK14, BRAF, PRKCG, PDE10A, HSD11B2, PTGDR2, CES2, CES1, TAAR1, NOS1, MMP2, JAK2, FPR2, NR1H4, ITK, OXTR, HRH4, P2RY1, GSK3B, SCN5A, NR3C1, GRK2, CHRM1, PANK3, HSD17B3, ALOX15, PRCP, TRPA1, SIRT2, CMA1, CASR, PTK6, GRM5, TACR3, QPCT, KCNA3, TNFRSF1A, NR1H2, CYP11B1, CYP1A2, PRKCD, EPHX2, CACNA1B, CDC25A, CDC25B, MAPK8, P2RX7, BRD4, AHR, NR1H3, KDR, KCNK3, PGR, MDH2, PPIA, IDH1, HSD17B2, CTSS, CTSK, AVPR1A, EGFR, HSD17B1, IDO1, IRAK4, PDE5A, FLT3, TRPV4, CRHR1, ADORA1, ADORA3, MDM2, RORC, MAPK11, MAOA, EPHX1, LIPE, PRKCQ, FKBP1A, CCR1
Column: ao4c04456_si_002.xlsx-Table_S9-Unnamed_1

Genes (91): NOS1, TRPC6, SELE, ACHE, BRD2, LRRK2, CTSS, TGM1, PDE4A, CMA1, ICAM1, SYK, NR3C1, NAAA, PDE10A, IDH1, KCNA5, PIM2, JAK1, PDE9A, SCD, CDK2, CPT1A, PIK3CG, PTGER1, ATR, CHRM3, MTNR1B, NPY5R, PLK1, VCAM1, FKBP1A, NOS2, ZAP70, GPBAR1, CAPN1, MAP2K1, KCNA3, S1PR1, KCNK9, PTP4A3, BRD4, PDE4B, KCNK3, NTRK1, PRKDC, TGM2, F10, TTK, PDE4C, GSK3B, MDM2, JAK2, TRPC3, RPS6KA3, PIK3CA, MTNR1A, IMPDH2, PDE7A, DUT, TNKS2, WNT3, CDK1, PRKCQ, F13A1, JAK3, CDK9, TNKS, PIK3CB, SLC5A1, F11, EPHX2, DYRK1A, AR, MTOR, MET, PIK3CD, CDC7, KLKB1, BACE1, CPT2, CTSV, GCGR, PLAUR, LDLR, PDE5A, ATM, CHRM1, PDE4D, CHEK1, BRD1
Column: ao4c04456_si_002.xlsx-Table_S10-Unnamed_1

Genes (89): CDK1, NOS2, PTP4A3, CDK6, PTGER1, FGFR1, BAD, GRM5, PLAUR, TRPC6, CTSK, FLT1, CYP11B2, CDK2, CDK9, PDE9A, GPBAR1, PIM2, ATM, CHEK1, DYRK1A, JAK2, CHRM3, TLR4, IMPDH2, NPY5R, FFAR1, PRKCA, OXTR, F10, PRKDC, TAOK1, RPS6KA3, NTRK1, CXCR2, PLK4, BRD3, PDE3A, ERBB2, CRHR1, PDE7A, CYP11B1, TGFBR1, CPT1A, BRD2, MAP2K1, TRPC3, EPHX2, PDE2A, LRRK2, POLR1A, TNKS2, LCK, CTSG, MET, SLC27A1, PDE4B, MAPK8, GSK3B, CAPN2, AURKA, ICMT, KCNA5, CTSB, ATR, PDE5A, PTGDR2, F9, CMA1, WNT3, ADORA2B, JAK3, PDE10A, PDGFRB, BRD4, NOS1, CPT2, SYK, CTSL, PREP, MDM2, JAK1, CACNA1H, AR, PIK3CG, NR3C1, CAPN1, MTOR, LIMK2
Column: ao4c04456_si_002.xlsx-Table_S11-Unnamed_1

Genes (94): GRM1, TRPC3, SYK, TRPC6, CREBBP, JAK3, JAK2, PRKDC, KCNK3, BRD2, TNKS2, TLR4, PYGL, GSK3B, MKNK1, CDK9, CRHR1, CACNA1H, PLAUR, MET, PDE4B, GCGR, CTSB, CHEK1, TNKS, MKNK2, IMPDH2, GBA1, P2RX3, PDE10A, ADORA2B, S1PR3, PDE3A, PDE5A, GPBAR1, PIM2, NAMPT, ACHE, BTK, BRD3, FAP, CHRM3, EPHX2, PIK3CG, DYRK1A, KCNA5, PDE7A, LIMK2, KCNJ11, CHRNA7, PIK3CB, F11, ZAP70, NR3C1, PIK3CD, RPS6KA3, F9, ATM, KHK, CPT2, BRD4, PTGER1, CMA1, WNT3, PTK2B, PDE9A, PLK1, GRM5, CYP19A1, PYGM, CTSG, MAPK8, CTSV, NTRK1, NOS1, PREP, JAK1, KLKB1, IDH1, PRKCQ, F10, CTSK, PIK3CA, FKBP1A, ATR, SLC27A1, NOS2, NPY5R, POLR1A, MTOR, CAPN1, CDK1, GRM4, CPT1A
Column: ao4c04456_si_002.xlsx-Table_S12-Unnamed_1

Genes (93): CAPN1, KCNK3, P2RX3, IDH1, CDK1, JAK1, PIM2, CAPN2, JUN, RPS6KA3, WNT3, PYGL, S1PR3, CTSB, CCR1, TGFBR1, TRPC3, KCNJ11, TLR4, AR, PYGM, CDK9, DYRK1A, CTSL, PDE10A, ADORA2B, PREP, KCNA5, PDE9A, CDK2, CCR3, BRD2, AURKA, PFKFB3, CHEK1, AKR1C3, CPT1A, POLR1A, GPBAR1, F9, LIMK2, GSK3B, SYK, GRM5, PTGER1, BTK, PDE5A, CPT2, QPCT, NOS1, KLKB1, NR3C1, GRM1, NOS2, CMA1, MAPK8, EPHX2, GBA1, FKBP1A, BRD4, PLK1, CRHR1, MET, KCNH2, SLC27A1, ZAP70, TNKS, GRM4, PRKDC, MTOR, ATR, ATM, ICMT, NPY5R, MDM2, BRD3, FAP, PRKCQ, PLK4, ERBB2, CTSK, F11, MAPK9, MAPK10, IMPDH2, CREBBP, JAK3, JAK2, TNKS2, F10, AVPR1A, PLAUR, TRPC6
Column: ao4c04456_si_002.xlsx-Table_S13-Unnamed_1

Genes (94): PDK1, COMT, PDGFRA, CRHR1, PGR, SPHK1, CYP24A1, AKT1, NR3C2, CDK2, DYRK1A, AR, HSP90AB1, FGFR1, CDC7, CFTR, ACHE, HSD17B1, CHEK1, MIF, CSF1R, MAOA, NR3C1, PTGES, S1PR3, S1PR1, NOS2, CETP, ESR1, ALK, PLK1, RAF1, TACR3, MET, GPR55, HSD17B2, EGFR, NR1H2, FLT1, ESR2, PRKCZ, PRKCG, CASR, STS, ERBB2, MAPK1, TBXA2R, BRAF, GRK2, SHBG, KCNA3, CLK1, NOX4, MTOR, DRD4, MGLL, KIT, IDE, ASAH1, CNR2, PDE10A, MMP13, NEK1, NR1D1, AURKA, PDE2A, CDK5, PTPN1, WEE1, AVPR2, PYGL, LDLR, CTSK, PHLPP2, EPHX2, ABL1, GSK3A, GSK3B, PTK2B, PIK3CA, PPIA, PDGFRB, UQCRB, CYP19A1, NR1H3, CYP17A1, HSD17B3, KCNA5, IRAK4, GCGR, CHRNA7, NTRK1, PFKFB3, BACE1
Column: ao4c04456_si_002.xlsx-Table_S14-Unnamed_1

Genes (91): DYRK1A, COMT, PDK1, ERBB2, DRD5, HSD17B2, PIM1, CHRNA7, KDM1A, FLT3, NR1D1, ESR2, NPY5R, GSK3B, MMP3, KCNA5, BRAF, PRKCG, DRD4, PGR, GCGR, PTPN1, BAD, MTOR, ALOX15, PDE10A, MET, PDGFRB, NOX4, PYGL, KIT, MIF, PRKCZ, RAF1, PDE2A, SHBG, CDK5, P2RX7, CFTR, MAOA, CYP19A1, NOS2, CTSK, CMA1, FGFR1, ESR1, FLT1, ABL1, HSD17B1, RORC, IDO1, CSF1R, CASR, PTGES, MMP2, SLC29A1, KCNA3, NR3C1, TACR3, EPHB4, IRAK4, BACE1, CHEK1, CA12, PIM2, JAK2, CDK2, CYP11B1, WEE1, GSK3A, CSNK1A1, EGFR, MMP14, AR, BMP1, TBXA2R, RPS6KA3, GPBAR1, CYP24A1, AURKA, STS, HSD17B3, RIPK2, AKT1, SRC, PFKFB3, KDR, AKR1B10, LIPG, PIM3, PIK3CA
Column: ao4c04456_si_002.xlsx-Table_S15-Unnamed_1

Genes (91): MMP3, LIPG, UQCRB, GSK3A, BRAF, ADAMTS5, KIT, CHRNA7, MIF, HSD17B2, NOS2, DYRK1A, PRKCZ, PYGL, GSK3B, PDGFRB, ALK, SHBG, CASR, ACVR1, PTK6, NR1H4, PIM2, ALOX15, CDK2, PTPN1, CYP19A1, SMARCA2, GCGR, HSD17B3, PTGES, FLT1, MTOR, AKT1, CYP24A1, CYP11B2, NOX4, RORC, EPHB4, PDK1, MET, PIK3CA, KCNA5, IDO1, KCNA3, PFKFB3, CDK5, KDR, NR3C1, STS, CA12, ABL1, COMT, BAD, AKR1B10, PGR, TBXA2R, LCK, CYP11B1, CFTR, PDE2A, ESR1, AKR1B1, HSD17B1, WEE1, DRD5, MMP14, EGFR, MAOA, CHEK1, CTSK, ERBB2, AURKC, FGFR1, MGLL, EPHX2, PRKCG, GPBAR1, ESR2, NR1D1, PDE5A, CYP17A1, AURKA, CSF1R, PIM3, AR, LDLR, CRHR1, PDE10A, RAF1, CETP
Column: ao4c04456_si_002.xlsx-Table_S16-Unnamed_1

Genes (96): PRKCG, GSK3A, ANPEP, UQCRB, MMP8, GSK3B, HSD17B1, MET, MMP12, AURKA, DYRK1A, PGR, CA12, ERBB2, CYP17A1, NPY5R, PLA2G7, HSP90AB1, S1PR3, SHBG, MMP3, MMP2, NOX4, TYMS, PYGL, GCGR, ALOX15, MAOA, CYP11B2, BACE1, PDK1, SLC29A1, AVPR1A, ESR2, CDK5, KDR, AURKB, MMP13, PDE2A, CYP24A1, AR, EGFR, CTSK, FLT3, BRAF, BAD, AKT1, ACVR1, NR3C1, HSD17B2, TBXA2R, AKR1B1, PTK6, CRHR1, LCK, PIM2, MIF, PIM3, MKNK2, RPS6KA3, NR1H4, NOS1, PIK3CA, NOS2, CETP, ALK, PDE10A, SRC, AURKC, MAPK1, LDLR, CASR, GPR55, MTOR, ALOX12, KCNA3, MMP7, ABL1, HSD17B3, TUBB1, MMP14, KCNA5, GPBAR1, MGLL, PTGES, CDK2, CFTR, PRKCZ, CPT1A, P2RX7, CYP11B1, FGFR1, CYP19A1, ESR1, RAF1, WEE1
Column: ao4c04456_si_002.xlsx-Table_S17-Unnamed_1

Paper: PMC11541526
